Paper: PMC4076434
Gene lists read by software from the paper's tables and supplementary files (Rummagene). Names were converted to human gene symbols, whatever the organism studied; row order is not kept.

Column: 1471-2350-15-71-S2.docx-0-CanvasDB_filtering_analysis_report_3
Caption: member, followed by WES and filtering, identified 34 homozygous variants, including one in the BSCL**2**  Additional file 2: Table S1Homozygous variants identified by WES. *snp137 indicates if the variant is present in the 137 version of dbSNP. Note that presented variants, besides the identified variant in the BSCL2 gene, are not confirmed by Sanger sequencing, and could thereby possibly be sequencing errors  Click here for file
Genes (34): AAK1 ACSM2A ADD3 AHNAK AKR1C1 ALPK3 ATG16L2 BDNF BSCL2 CHRFAM7A DNAH2 DNAH9 EIF2B5 ESF1 FHOD3 GOLIM4 HGD HPN ITGAD KIR3DL1 MAGEB16 MET MOSPD2 MS4A1 MUC20 MYO3A NBPF10 OR5M10 PYGM RALGAPA2 RTL9 SLC25A10 TYK2 ZNF326
